Source: Rummagene, which extracts columns of genes from supplementary tables. Genes are given as human symbols even where the study used another organism, and not in the table's order.

Genes (1945): ALDH1L1, ARHGEF1, COL8A2, P2RX5, GATA4, MTUS1, ATP12A, SULT4A1, PAX8, SNAP91, TAC1, DOK5, SYNM, BMP1, MYOD1, PUS3, CADM3, SLCO5A1, DLX4, LMTK1, VENTX, BEGAIN, ALOX15, PROC, EIF2B5, KRT19, HTR2C, GFRA4, OSTM1, SLC5A5, ADRA1B, LTBP4, CNTNAP2, SIX2, SOX3, CAMK2N1, KCNB2, HOXD9, CDH6, FAM47E, FERMT1, CDKN2A, CHRNB2, HOXC6, MARK1, WNT5B, CDH4, PAK5, ELOVL2, PDE1B, LRRK1, SYNGR3, TRIM15, CLDN7, PPP1R11, CACNA2D3, TSPAN8, PGR, DMRT1, IGF2, KCNK10, C1QL1, NGF, GRIN2C, OPLAH, ZBTB7C, ETV7, CD151, NOC2L, CNMD, ANK3, B3GAT1, ZFP64, KIF5C, BRSK2, CR2, SNAPC2, CCND1, PLCH1, KCNH2, GCKR, SHOX2, CLDN10, CLP1, CALCA, SLC16A10, IQSEC2, COPZ2, SLC6A2, RAMP1, FGF12, SLC9A5, EREG, NR2F1, RCAN2, NR4A3, HS3ST2, KCNS3, NGFR, GPR4, SLC16A6, STK32B, PPL, WNT7A, NCAM1, TRH, CASR, FUT1, GIPC1, GPR63, NAE1, NR5A2, TTYH1, BDNF, THPO, ADAP1, IRF5, ZIC4, LEF1, KLHL22, HOXB7, TNFRSF8, RING1, ALK, HSPA12A, FOXL1, N4BP3, LMF1, LHX5, CCT3, CCN1, YBX2, OVOL2, GFRA1, CADPS, TRPC6, KCNA4, RASL10A, DUOX2, PRTN3, IQSEC3, EPS8L2, NGB, CADM4, ITGA2B, SYMPK, TCEA2, HOPX, TCF20, LEPR, KCNA6, SCD5, GAS6, STK3, DCC, ACTN2, NES, USP6, SORCS3, STXBP5L, SPEG, CHD5, C2orf72, PITX1, TIAM1, PLAGL1, CACNA2D2, RIMS2, ASGR1, ITGB4, PCDHA6, GBX2, DDX25, SMARCD3, HOXD1, WHRN, ADAMTS8, PDE9A, HOXA6, DIO3, WNT4, GLI2, CBLN1, HS3ST3B1, RARRES2, MAST1, HOXD11, MMP17, NPPB, ADCY8, NKX6-1, CYP27A1, NR6A1, DLK2, FBXO41, LAMB1, PPP1R13L, EPHB1, CRABP1, MINAR1, GBX1, CCKBR, ENTREP2, GFER, IL12RB1, COL4A4, TRIM9, SATB1, RUNDC3A, GRIK1, LOX, SH3GL3, HOXC10, CSGALNACT1, PDGFB, ELOVL4, BCL11B, SEMA3F, NPPC, HTR6, PKP2, EPO, HCN4, ATF6B, SFTPC, PDE4C, COL19A1, DPYSL2, NR2E1, HOXD12, DBH, WNT8B, PDE2A, TBC1D30, PRR16, MSC, KLK15, CXCR4, L1CAM, EFNA3, TRPM3, SYBU, E4F1, ITGB2, HOXC4, GJD2, IL10RA, CACNA1B, KIF26B, CADM1, GJA4, CALCB, VIPR2, LECT2, FIP1L1, HRH1, KCNN1, GRM4, IGFBP1, PPP2R5C, ALOXE3, MAST4, TACR1, PCDHA3, COL9A2, CYP2E1, ENTPD2, PRPH, NKX2-2, PTHLH, KLK10, MYOM2, C1QTNF1, ELAVL2, SPINT1, P2RX2, TNFAIP2, GPR137B, DTX3, OVOL1, EYA2, PLPPR4, GATA2, GRIK4, ZNF423, HECW1, POU2F2, ZNF536, PCBP3, FGF13, SLC7A4, CH25H, GRK6, SLC17A6, CNKSR2, SIM2, GREB1L, GABRA5, ARPP21, DST, WNT10B, ADAMTS20, EMID1, IVD, PPARG, PTPRT, KCNB1, WIF1, RUNX3, ADRA2B, CHRM4, RAB3B, GMPPA, PRKCG, DNM3, GP1BB, ACOXL, SNCB, KALRN, F7, FBP1, KLF1, RXRB, NMBR, HAS2, PLAG1, ECEL1, NPR1, EVX1, CORO2B, TMPRSS2, CYP11A1, KCNC4, HLA-G, NTRK2, IRX4, ESR1, FRMD4A, EDIL3, TBR1, OSMR, EPHA7, FGF3, ANOS1, GPM6B, GPRC5C, PERP, MME, HAND2, EPN3, ADRA1D, REEP1, IRX5, NRG2, ST8SIA2, PTPN3, CYB5R2, CBX2, MATN4, CLDN11, SYT17, FSTL3, TBX2, NPY5R, ISOC2, GPRC5B, GAD1, IGFBP3, PNMA2, BEAN1, DCTN2, PADI2, LMO1, COLEC12, HOXD3, KCNJ10, PLA2G7, TNFSF11, MCC, ADAP2, PLLP, C14orf132, WT1, KCNJ12, COMMD3, MECOM, POU3F3, NPAS1, CBFA2T3, ARHGEF3, EPB41L4B, CA12, FLT1, ST14, CDH15, WNT2B, REM1, LRAT, RAPGEF5, CHRM2, ADGRD2, CDH11, LTK, PTGFR, ARVCF, RASGRP2, DNAH2, GRB10, KIT, CHKB, CYP24A1, ATP2A3, ICAM5, B4GALNT1, MLC1, CDC37, LHX2, EPS8L1, ROBO3, SVEP1, MATN3, P2RY2, GAS2L1, CHRNA3, CARD10, SLC18A2, YIF1A, OGFR, NALF1, SPOCK2, ONECUT1, NPHS1, CHST15, TTPA, PDZRN4, CELSR3, PTGER1, SALL2, ADAMTSL2, HRK, CATSPERG, ITGA9, SLC27A6, SLITRK3, TFCP2L1, SKAP1, EFNA2, CA8, KCNN2, G0S2, GRM7, BIK, GLS2, MORF4L1, GPC3, EMILIN2, CDC50B, NOL3, PLEKHG6, NEFL, CACNG4, ARHGAP8, HS3ST3A1, PTPRD, ADGRG2, PPP2R2B, ALOX5, BICC1, AP1S1, PARM1, NR3C2, GCGR, LRP2, PITPNM3, PAH, CAMK2B, CPE, CAV2, IL11, CUX2, GHSR, NEFH, KCNK12, GRB7, RAMP2, SMO, DDN, SYT12, SHANK1, IGFBP5, MMP2, NOS2, F2R, STUM, NRXN2, SPX, SLC22A3, SECTM1, GAS7, CD4, NR1H2, CDHR1, SCAMP5, ARHGAP45, LMO2, BTN1A1, SIX3, ANO1, GPR6, APLP1, PPP1R1A, COBL, RBP4, PCDH17, CDS1, OGDHL, GDF1, FAM149A, EFNA5, CLDN6, MAP2K7, FEV, HRH3, SYT13, CABP1, QTMAN, RORA, HR, ZEB2, SYN3, APC2, PRRX1, FEZF2, CDK5R2, FHOD3, TUBB3, CYP7B1, RASL12, VAV3, FSTL4, PTPRZ1, VGF, BTG4, CCNP, BMPR1B, ADARB2, DUOX1, KCNV1, MACROH2A2, ADGRB3, FGF21, ITPKA, SPON2, LRP1B, PYGL, HOXB9, TBX1, ERG, LAMC3, TNFRSF10C, SLC4A4, RNF39, ADGRV1, TBXT, HDAC9, PDZD2, SNAP25, KCNMA1, GRIA2, FOSL1, GRIN1, FGF14, EPHA5, HOXD13, INPP5A, THBS4, DYNC2I1, ACVRL1, SUSD4, SMPD3, SMPDL3B, HOXB6, BCL2L10, NR5A1, PAX3, RETN, RHBG, KCNJ3, PDE4D, GATA3, IRAK3, NPDC1, PGAP3, CPVL, MN1, USP2, PPP4R4, HOXB2, SLC24A3, ZNF385D, NID1, IL17RB, ELAPOR1, CNR1, DLGAP1, IRF4, TNFRSF11A, SPEF1, TCAP, FA2H, FHOD1, SEC14L5, IL1RAPL2, IL13, ARTN, FXYD7, SOX18, MAPRE2, GNA14, NR4A2, FRMD4B, TRIM17, KRT86, PHLDA2, ASCL1, FOXC1, MAPK8IP1, DAB1, EPHX3, FGF5, ARHGEF4, ABR, CAV1, OCA2, CAMTA1, SPOCK1, PPFIA2, KISS1, LIMCH1, KCNMB4, MAPK8IP2, MACROD1, EPOR, ARHGEF7, GAL3ST4, HRH2, EPPK1, CHMP6, ICAM4, ZNF512B, NRXN3, ECE2, ADRA2A, ITGA8, CHP2, DNASE1L2, NFASC, PDE8B, MOS, SCTR, NOS1AP, CNNM1, TLX2, RGS17, COMP, FAM131B, GUCY1A1, CLEC11A, GABRD, IGSF9B, ADAMTS13, SLC43A1, KLHDC8A, NTNG1, SLC30A3, FZD2, PPT2, PAX7, PLCD1, SLC4A10, FGFR3, GABRA2, CHRD, WNT6, SYK, TJP3, IGSF3, KCNAB1, AK5, ABCC9, INPP4B, DOCK10, RRAD, OCLN, EN1, PROX1, NMNAT2, PAX2, FOXA1, NBEA, PCDHA9, TBX21, NTN1, MEGF6, GFI1, LIF, CREB3L1, MYO5C, OPA3, NBL1, ABCA3, KANK3, ADCYAP1, RTN1, SOX1, FAM107A, KAZALD1, TUBB2B, DCTN3, GFPT2, UCP1, SLC34A2, ALX1, BMI1, TCF21, PAK6, FOXL2, KCNN3, MED31, ENTREP1, VGLL3, CBX4, SYCP1, PLCE1, ATF3, EFEMP1, PHOX2B, B3GNT4, FBXL15, KANK1, COCH, GUCY2D, SLC15A1, KL, CEBPA, SPTB, EGFL6, SMG6, DNAJC22, CDH1, HS3ST1, PCSK1N, KCND3, SDC3, MMP9, FOXJ1, PLPP2, CALCR, HOXA11, ASTN2, TMEM176A, BUB3, HES2, DLGAP4, RAB6B, KLHL29, ANAPC2, SLC12A5, NID2, NPTX2, FGF20, AK4, BMP7, MALL, NOTCH3, TMEM176B, NFATC1, KDR, ACE, SCN8A, POLR2L, CDH2, CITED1, NDRG4, TSPAN31, PTGER2, P2RY1, GFI1B, IDUA, ANTKMT, MTNR1A, GPR88, SIX6, DGKZ, LTBP2, PYY, FOXE3, AQP5, NTRK3, FGR, IRS4, CELSR1, EPB41, POMC, CLDN3, CROCC, WSCD1, MYLK, BMP2, HAND1, PKLR, GPR25, APOE, NXPH3, GOSR2, NCKIPSD, MARK4, NR2F2, NALF2, PRDM13, EXOC7, DENND2A, RNF220, PTPRO, NFE2, GRM1, FBXL8, DUSP9, ADORA1, GDPD5, SSTR2, MC1R, LHB, SLC26A4, FOXF2, LHX6, MMP24, EGLN3, PSD, TESC, KCNK3, GNAT1, DACH1, VAX2, TLE2, KCNJ5, AVPR1A, SLIT3, POU4F1, ANPEP, PRKCZ, C11orf58, MAK, KCNJ4, PPP1R16B, ATP2B2, PYGO1, SDK2, HLF, UCHL1, LAMP3, GFAP, LHX1, NACAD, CLDN5, CRLF1, ARHGAP29, ADAMTS5, RFPL2, TPM1, FOXH1, TRIM29, DPYS, OLIG2, ATP1A3, DLL3, NRCAM, HOOK1, GAD2, PRKCH, FBXO2, PIK3CD, CCR10, INTS12, PLEKHA6, LYPD1, TRIL, MLNR, IQSEC1, NRP2, SLC38A12, TSHR, PEX5L, ZNF273, CELF3, AP3B2, HAPLN1, AATF, AFF2, ADAMTS2, TNXB, TRPC3, PKMYT1, NKX3-2, LZTS1, ADCY2, HBA1, ALOX12B, HOXA3, SEZ6L2, HSD11B2, HCRT, SCN1B, FBLN2, HBQ1, BMP8B, ACHE, TTC9, GFRA3, FAM163A, TSHZ2, ADCYAP1R1, PRKG1, CRTAC1, NPAS2, GMDS, PDE4B, CKB, KDELR1, CCND2, EGR2, MMP28, FOXE1, SIDT1, SF3A2, PCDHA2, IL20RA, CAMKV, NELL2, GPC4, MYO3A, CYP26B1, OBSL1, ABCB4, TNFSF9, ST8SIA1, DOCK1, MAPT, ANO2, KCNQ3, BMAL2, OXTR, KIF17, RHCG, PPIC, CD6, TUBA8, PEX26, ARHGAP22, ZNF232, PTPRN, SCN3B, NEFM, PODXL, ZNF804A, IKZF3, NOL4, MSX2, SNED1, COL2A1, GNAZ, HAS1, MYO10, JCAD, MT3, ADCY1, DZIP1, ADRA1A, PDLIM3, METRN, VSX1, SPIB, ERC2, FLT3, BAMBI, CHRND, COL1A1, EXOC3, TSPAN4, LPAR3, GDAP1, SCRT1, AGRN, COL15A1, PGBD5, EGR4, WNT3, CDKN2B, FRMPD1, MPPED2, PDE4DIP, SFRP4, SATB2, L3MBTL1, CNTNAP1, BMP8A, CCK, ESRRG, CDH3, ADAM12, MATK, DPYSL3, POLA1, GPR37, ATP8B3, PPP2R3B, KCNC1, HOOK2, GNAL, CXCL14, POLR1C, PITX3, EPB41L1, AGAP2, TBX5, AMPH, HOXC13, MADCAM1, SLC8A2, MACF1, SYN2, CADPS2, EMX2, WFDC2, GJA3, OXT, NEBL, CRMP1, WNT1, GATA6, SOX17, NEUROD2, ANK1, TLL2, HTR7, MAPK11, VLDLR, OPRK1, LUZP2, CYP19A1, ZFHX4, SNCA, MSI1, NKX2-5, SAMD14, ADD2, CACNA1G, TTC39A, PTGER3, HOXA7, RIC3, PDIA2, GALR1, HES1, UNC5C, MEIS2, SLC6A20, CST6, ADGRA2, CRHR2, HEY1, MGAT3, KCNQ1, EPCAM, ACADL, TNNI3, PCDHA1, CGREF1, CDH22, FZD8, NXPH4, SERPINE2, HEY2, HOXD10, CRIP2, AMN, EEF1A2, DES, SSPN, TWIST1, MCF2L, SNTG2, CSPG5, GSC2, IHH, THY1, DCHS2, MAST3, CHST8, DLX2, PAX5, RAB3IL1, ANKS1B, PDGFRA, KLHL35, RUNX1T1, ACAN, FLT4, CELF2, FLNC, RDH8, CDX2, PVALB, RAD21L1, SOBP, GPRIN2, TFAP2B, SYT2, SFRP5, DRD4, CDH20, RNF128, TMEM121, CASZ1, RGS11, NEUROD1, MPP2, CRABP2, GNG4, MYH11, PAX9, TGFA, FXYD1, FST, EDN1, HPSE2, SOX14, HNF1B, PRLR, HOXA1, ATP8B1, TBX3, EPAS1, ZFPM2, COL18A1, MYL3, DSC3, CHN2, SLC7A10, TACSTD2, RPL22, TAL1, MYRIP, ASTN1, MEIS1, GALNT14, PHYHIP, RSRC1, SPAG6, MAFB, PCBP4, RALYL, CPNE7, CPM, CYP26A1, ACSF2, VSNL1, TCF7L1, DYSF, GRWD1, ALDH1A2, SOX11, SLIT1, ZNF365, SLC35F2, COL9A3, ADAMTSL3, UPB1, CRH, AVP, UTF1, EYA4, PRDM14, S1PR5, OSR2, CNIH3, PDGFRL, LIMS2, RPRM, CPLX2, ADAM23, DRD2, MDFI, ABCC3, MNX1, SLC38A3, ULBP1, GPR153, ESR2, COL14A1, IKZF1, RUNX2, CIITA, CHAT, PITX2, TOX3, PAPPA, ANTXR1, EFR3B, RYR3, POM121L2, CHST1, ABCC8, CHGB, SOX30, PTGDS, SHANK2, LAMA1, KRT7, GAL, GRIK3, CAVIN1, SLITRK5, THBD, PTPRH, EPB41L3, PNPLA2, GRP, PPIE, EHBP1, RAPGEF4, INPPL1, PMP22, BMP6, ARHGAP6, GABRB2, LIPG, LAMA3, TMEM158, CHST3, PPM1E, SEZ6L, GRIA4, CCNO, BCAN, SLC6A4, RSPH14, ZFHX3, CFD, HOXA10, MTRR, IL12RB2, AFF3, CTNNA3, PDCD6, CACNB4, PLCG2, PTGDR, F2RL1, ONECUT2, CD8A, NR0B1, NRGN, F13A1, HPCA, RAP1GAP, GRIN2B, CKM, HCRTR1, JPH3, GIPC2, EPB41L4A, POU3F1, PURG, KCNH4, LRRN2, SYT5, ICA1, CNR2, SPOCK3, GPR162, NELL1, TNNT1, TP73, OPRL1, FZD10, PRSS22, ROPN1B, NCAN, PROM1, FSCN2, PKNOX2, EFHD1, NPTX1, CLIC5, NAV2, SCUBE3, POU3F2, PHACTR1, GAPDHS, MYBPC2, PRR5L, BSN, BLK, FLI1, EFNA1, LPL, ERBB4, AMH, NPFFR1, GABRA4, HOMER2, WRAP53, SLIT2, SALL1, SLC1A2, ABCB1, DCLK1, CDH7, CHAD, RASGRF1, PAX1, FOXC2, LONRF3, SH3GL2, SMAD6, BAIAP3, GABBR2, CACNG2, FGFR2, MATN2, BTC, AUTS2, NPY1R, ST6GALNAC5, LHX3, ST8SIA5, HSD17B12, LAD1, ARHGEF26, LPAR1, SEMA3B, CNGA3, HCRTR2, FCMR, NDST3, SCNN1B, SCN5A, BHLHE41, INSRR, GLDC, HMGA2, HLX, PRRX2, GPR27, SLCO2A1, OPCML, NEUROG2, SLC6A7, MSX1, GUCY1A2, NCAM2, PRMT8, ABCG4, EGR3, GATM, GRIK5, ZBTB16, E2F8, HBZ, IGF2BP3, KCNA1, ANKRD27, COL4A6, GNAO1, RXFP3, MT1H, SMUG1, ATP2C2, IGFBP2, CEACAM21, EXD3, GRIN2D, CRHBP, ASB8, BMP3, PDLIM2, CEMIP, HOXB5, ADAMTS7, RUNX1, AJAP1, SYNE1, NKX3-1, ESRRB, EPHB3, FXYD6, PIP5K1B, CHCHD7, HOXA2, DPYSL4, GRM5, ROR2, PCDH1, SPINK2, KCNC3, F12, CRYM, ABTB2, UNC13A, COPZ1, LOXL2, SLC9A2, NPAS3, DLX5, ADRB3, VDR, SLC6A5, LRP1, WNT5A, BAALC, CAMK1G, TROAP, DOC2B, ATOH1, NTSR2, HOXA5, ADGRB1, CHRNB4, RAP1GAP2, ICAM1, SUSD5, ZIC3, SLC30A10, INHBB, RGS7, PNMT, STC2, MT1M, ALX3, TLX3, OLFM1, NRN1, GDF10, PRDM8, KCNJ9, NEUROG3, ACOT7, TCHH, PLXDC1, HEYL, TBCA, ATRNL1, EDEM2, KCNA3, VCAN, PODXL2, ARID3A, HPGD, RAI2, CACNA1A, ADORA2B, DOCK3, DRD1, DUSP26, TBL3, AQP2, MCOLN3, EPHA4, POU4F2, PENK, POLE, PTPRS, GCM2, SOX2, GPC1, HHEX, KIF1A, EMX1, TNK1, NFIX, KLHL23, RORB, TRIM36, THSD1, DHX8, MYBPC1, SEMA3D, OLFML2B, HOXB8, RUNDC3B, FLRT2, DKK3, CBX8, GJB3, ADORA2A, PCSK1, COL13A1, KCNH1, FBLN5, SV2B, A4GALT, KCNJ6, MYCN, LBX1, ODAD2, SV2C, CHODL, INSM1, EVC, NHLH2, LMX1B, CYP2J2, NRIP3, CYP27B1, CXCL12, HTR1E, NPY2R, PCGF1, DDAH1, SEMA6D, BATF3, GRID2, GABRA6, KCND2, PAQR4, CACNA1E, NLGN1, SIM1, SCAPER, SLC6A15, NKX2-1, GDNF, SLC12A8, CTNNA2, COL4A3, ALDH1A3, ACTA1, RIPK4, TBX4, CYP1A1, CACNA1D, BMERB1, TPSD1, KCNQ4, PDX1, STXBP6, SOX9, GALNT8, SEC31B, CBS, PTCH1, TLL1, CPEB1, NDUFC1, LY6H, PIPOX, CAV3, EFNB3, ENTPD4, ESPN, DYNC1I1, SHMT2, MEGF8, NTRK1, SSTR1, MUC3A, ETV5, SEMA6A, PGGHG, ACSL6, PCSK2, HTRA1, LGR5, C1orf115, KCNS1, FOXG1, PTPRN2, CA7, PPFIA4, GABRB1, OPRD1, HPSE, ARHGAP44, DIRAS2, COL9A1, CACNA1H, GPC5, MAL, ZIC1, TGFBI, SCO2, BARX1, PCSK6, ENTPD3, ALPL, CHL1, UCN, ARHGDIG, TYMP, TLX1, SPTBN5, SLC38A4, GP5, ADGRL3, PLCB2, HSF4, VIPR1, SNX10, PTPRB, WRN, OLFML2A, HTR1B, TJP1, DKK2, PKN1, ALX4, NRG1, PRSS3, NPR3, HOXC5, SLC17A7, CALB2, BARX2, EN2, PYGM, PTH2R, ATP4A, KREMEN2, FGF9, RCN1, WNT2, KCNK13, DDX31, PRR5, MOXD1, PDE4A, SHC3, CLDN9, CD70, NPM3, KCNC2, MLPH, UNC5B, MOCOS, PCDH7, OSBP2, SIGLEC15, WFDC1, DGKI, ZNF638, LGI2, SLCO4A1, DLX6, EPHB2, RIMBP2, TPPP3, SIX1, GNAS, NPY, PAX6, SPTBN4, ANGPTL4, NTSR1, EBF2, ADRB1, NMUR1, NTN3, HIC1, CIDEA, RGS9, DKK1, LMO3, PRSS12, MAPK4, ASCL2, CD1D, SOX21, RASSF7, CYP1B1, COL11A2, WNT16, HUNK, CACNB2, PCDHA5, KCNK5, CTNND2, BNC1, CDO1, NOVA2, ADAM11, BHMT, KLF4, MT1G, TMC5, PDE10A, HMX1, RAX, GOLGA8A, TBC1D5, LSP1, RGS20, MAMLD1, SNCAIP, CRYBA2, CHRM3, SLC6A3, MLXIPL, GPM6A, PIGQ, RTN2, GPR12, CA10, CRHR1, FGF18, POLR1G, HOXB13, ICOSLG, TFAP2A, BAHD1, ABLIM1, CALY, ESRP1, TBC1D16, FGF17, HCK, CDCP1, PCOLCE2, CACNA1C, KIF5A, TUBB6, GCK, CDH8, POU3F4, RGS6, TMEM14B, GABRB3, RPH3AL, PLXNC1, ITGB3, ABCA7, TPBG, ATP10A, KCNF1, DSP, RYR2, CA4, PTPRU, COL5A3, SLC47A1, FNDC4, MCF2L2, HAP1, CREB5, RPGRIP1, HPCAL4, SCUBE2, TRADD, ST8SIA3, SFTPD, CNTFR, KCNA2, RPP25, GALR2, DENND1C, KCNK1, PRDM12, TRHDE, DPF1, PCDH8, FBN2, ELAVL3, P3H3, PCDHA10, FDXR, SHH, TSPAN9, CDH16, LPO, ATP1B2, CCNA1, GLP1R, KCNG1, FOXA2, TNNC2, ADAM19, SCNN1G, HOXB3, SFRP1, ATP6V1B1, HNF4G, BCL2L11, BCOR, CR1, SLC18A3, KCNK2, PEX16, ST6GALNAC2, SCIN, SLC9A3, GRIN2A, FOXD2, ITIH5, RASIP1, VASH2, TRIM31, ETV4, JAG2, NPTXR, ADRA2C, CACNA1I, IRF8, DNMT3L, ATP8B4, CHRNB1, NEURL1, GREM2, GFRA2, TCF7, RELN, UGT8, ART1, MYB, KLK1, NT5E, POU4F3, CD34, SPON1, PGCKA1, LMOD1, LRRC32, FJX1, NKX2-8, NMU, PNOC, PRKG2, DGKG, TCF15, COXFA4L2, AHSP, DUSP4, THBS2, DOC2A, TNFRSF9, NFIB, NKAIN1, TMEM151B, GRHL2, SLC6A1, PANK4, COL4A5, INA, HOXC11, FOXF1, BMP4, PHOX2A, SLC27A2, DPF3, EDNRB, KLF15, ARHGEF15, TFAP2C, HAPLN2, TMEM59L, CDH13, JUP, PRSS16, FGF8, RGS19, PLPPR1, MEOX2, MAP7, HOXC8, HCN2, SEPTIN9, STMN2, FSCN1, NTF3, RXRG, GRM8, MAB21L1, AHNAK2, RIMS1, RET, MXRA8, MCAM, PDGFA, TM6SF1, BCL11A, FEZ1, SLC2A4, EGFR, FOXD1, KCNK15, ADM2, DUSP8, ATP8A2, PRDM16, PAQR5, FMNL1, ULBP2, PLCH2, GREM1, BSPRY, MCTP1, SLC16A8, SLC22A17, MT1F, RASGRP1, GRIK2, NEUROG1, SLC6A12, ABO, CLSTN2, ARNT2, FOXD3, KCNQ2, FOXB1, ERICH1, MMP25, AQP6, EGFL7, CNTN1, KCNH6, SEPTIN4, CRIP1, APBA2, ISL1, PTH1R, RPS6KA2, PKP1, TUB, ADGRB2, SPTBN2, FZD7, TMOD1, GIPR, WNT11, WSCD2, SLC1A1, GLB1L2, BLVRB, AVPR1B, ARC, PDE1C
Column: srep37393-s6.xls-Cervix_cell_line_espression-gene
Caption: Supplementary Table 7

Genes (473): C11orf58, CACNG4, ICAM5, TRIM67, BHLHE22, RAMP2, NOC2L, CFAP61, HOXC6, AMZ1, PAQR4, PPP1R16A, STMN2, IRF4, PNMA2, WNT6, KDELR1, MEIS2, GARIN5B, B3GAT2, KIFC2, PTGER3, CRTAC1, OTX1, SLC4A11, LRP2, CRYBA2, DKK2, SFRP1, NR5A1, SLC30A3, TFAP2C, LRAT, PDGFRA, TMEM151B, KIT, INSM1, ITPKA, GNAS, FOXL2, SPON1, C2CD4B, FEZF1, SLC10A4, CYS1, DLX2, C1QL4, SALL1, MT1A, SLC8A2, ODAD3, OPLAH, GALR1, VAX2, RTBDN, SCN4B, HES4, NKX3-2, BDNF, ABR, KCNH2, FLI1, ABCB5, GBX1, KCNA2, CABP1, PITX2, KANK3, ARX, SOX7, ADCY4, PPP1R14C, VPS25, GPR158, LGI3, SNCB, TRIM36, CFAP92, APC2, KCNK3, UFSP1, STAC2, FGF5, RASGRF1, OTX2, FOXD1, RAB11FIP4, MYL3, FOXD2, LHX2, CBX4, SYNGR3, CCNO, COL25A1, PKMYT1, ATP1B2, FAM120B, ESPN, ZNF536, SHISA2, TCHH, MEIS1, SFRP2, HOXB6, EPHA6, TROAP, SP8, NAE1, RAX, RGMA, LRFN2, STAC3, DMRT2, TBX1, TMEM151A, RTN4RL2, OVOL1, CACNA1E, BARX1, MSX1, PITX1, LTBP4, PRMT8, PRDM12, SMUG1, GATA5, PLPP2, EBF4, MKX, FGF19, GAD2, SCRT2, B3GNT4, GABRA4, CHD5, COL2A1, TLX1, LHX1, NR2E1, TBX18, AVPR1A, INSRR, KCNC3, TAFA2, GATA3, PLXNA4, TMEM102, HES5, NEURL1, ELAVL3, CBX8, BLK, MAST1, ATP1A3, TBX2, MYRIP, GALR2, YIF1A, HOXB9, KCNK13, CNNM1, KIRREL2, EN1, CHRNB1, EGR2, CDC37, ATOH1, KCNK9, FIGLA, SHH, EBF2, DCHS2, ANKRD34B, SIX1, HOOK2, ISL2, HOXB5, OTP, CYP26A1, ADRA1D, FOXB1, HS3ST1, ARID3A, FOXL2NB, HAND2, KCNG1, SIM2, TFAP2A, TAL1, KIF26A, PRDM13, GRIN3B, GRIN2D, HOXC8, PRDM16, HOXC11, ONECUT2, LRP1, POU4F1, DMRT1, MINAR1, SHISA3, NPBWR1, NKX2-2, ARID3C, OLIG3, CDX2, GMDS, NXPH4, NRN1, GRIK5, ZIC2, SRCIN1, SNTG2, EBF3, ZNF511, NPTX1, CFAP77, SCAPER, OSTM1, CASZ1, SHE, RPP25, HES2, CALCB, NPM3, FGF9, FDXR, ADRA2A, CDCP1, INS-IGF2, RASL10A, KISS1R, NTN1, ZACN, EMX1, TP73, ALKAL2, FNDC1, GJA3, ULBP1, DMRTA2, CDK5R2, HCN2, RNF220, RBM20, LRRC7, SFRP5, TACR1, RCN1, MNX1, INSM2, PTH1R, TLX2, MYO5B, TBX20, SAMD11, LEMD1, TBX4, CBX2, CCKBR, GALNT14, LHX6, ECE2, EBF1, WNT3, PSD, HOXB3, GAD1, LRRC43, GATA6, SYT7, NEFL, POU3F2, HMX2, GRIN2A, MLXIPL, TDRD10, FGF8, SOX6, TMEM132B, NKX2-5, DUSP9, ZFP64, ELOVL2, NKAIN4, RGS20, DUSP4, PRSS16, CPXM1, CPEB1, DPYSL2, GRIN1, OXTR, FOXP2, GABBR2, CCNA1, TRH, SOX9, LGR5, ROR2, PRPH, DNAJC22, IGF2, LBX2, NR5A2, ARHGEF1, EIF2B5, EFNA3, LINGO1, TOX2, NKX2-1, CELF4, PAH, SCNN1G, WNT16, RGL3, DOC2A, SHMT2, MYH11, COXFA4L2, LHX5, KCNS3, REEP1, POU2F2, PROX1, S1PR5, FEZF2, PITPNM3, RSPO3, HAND1, CA7, RORB, IDUA, SLC35D3, LRRC26, DLX4, ADCYAP1, CLDN5, NR2F1, DLL3, UCP1, EPOP, ATF3, IGSF9B, FOXI3, SIX3, DLX1, VAX1, AMN, RPRM, GDNF, FOXF1, LHX4, SOX17, DLGAP3, HOXB4, HPSE2, LRFN5, KREMEN2, ZFHX4, PDE1C, PSMG4, SLC26A5, GSC, MMP9, ALDH1A3, CYP27B1, MAPT, BARHL1, ASCL1, FOXD3, GAS2L1, KLF14, VSX1, RBP7, GMPPA, FLT3, RAPGEF4, COL27A1, AP1S1, NOTUM, KLHL35, PTHLH, TBR1, SHOX2, ZIC5, GFRA2, SCRT1, DLX6, NKX2-8, HOXB7, COCH, HTR1B, VGF, LMX1B, EHBP1, ULBP2, FOXH1, JPH4, CFAP65, TRIM72, HOXC5, FAM162B, BUB3, DMRT3, CHRND, CHRD, ACTA1, KCNJ4, LHX9, AATF, EFNA2, CBLN1, ERG, LTK, DDX31, HOXC9, PALM3, CNGA3, SP6, C19orf25, CDKN2A, OSR1, FGF11, TCF21, WNT2B, EN2, NEFH, MT1M, PCGF1, PRDM6, DDN, CLYBL, NRXN2, CAMK2N2, PDX1, INHBB, DLX5, INA, FBXL8, SRRM3, ESR1, SLITRK3, NEUROG2, DLX3, GBX2, MATCAP1, ONECUT1, NPR1, SLC6A20, DRD4, SLC17A7, SOX14, NEUROD2, SYPL2, F12, SYT15, HOXA13, GRM4, KCNK12, NTF3, ADCY5, CHRM4, CACNB4, DHH, FIP1L1, HOXC10, TBX15, COMP, ESRP1, TRADD, NKX6-1
Column: srep37393-s5.xlsx-All-UP
Caption: Supplementary Table 6

Genes (464): RTN4RL2, TRH, IGF2, HTR1B, NEFH, PSD, CABP1, PRSS16, RASL10A, GRIN2A, CBLN1, IGSF9B, PLXNA4, GATA5, SLITRK3, ATOH1, CCKBR, KISS1R, TMEM151B, EHBP1, HPSE2, DLX2, TRIM36, CBX4, CRTAC1, HOXB3, ESPN, HES5, NOTUM, CACNG4, SIX3, FOXL2, LRRC26, IDUA, DLGAP3, MAST1, FEZF1, CFAP92, TROAP, NPM3, GAD2, GJA3, CBX2, ACTA1, POU3F2, SFRP1, ISL2, NKX6-1, DUSP4, JPH4, SALL1, CNGA3, KCNK3, TRADD, FOXD2, KCNK13, NTF3, NRXN2, REEP1, ABCB5, NKX3-2, DDX31, AMN, TLX2, CELF4, KCNA2, ARHGEF1, LHX5, CYP26A1, TBX1, B3GAT2, C11orf58, KCNG1, SYT15, KCNS3, FBXL8, TP73, HOXB9, SCNN1G, PRDM16, SCN4B, DNAJC22, AMZ1, HOXC6, FOXF1, ZFP64, CDK5R2, HOXB5, SIX1, NAE1, KCNH2, ITPKA, SOX14, GABRA4, RSPO3, ADCY5, WNT6, RAMP2, TBR1, GARIN5B, OTX1, FAM162B, CHD5, SMUG1, CHRM4, INHBB, LRFN5, CLYBL, CLDN5, LHX2, GAD1, INSM2, NR5A2, AVPR1A, MT1M, RPRM, ZIC2, KCNK9, LRFN2, SHOX2, ULBP1, ADRA2A, EBF3, TACR1, RORB, TBX2, FIP1L1, ATF3, DKK2, GRIN1, PITX2, ONECUT2, KREMEN2, INSRR, PPP1R16A, CA7, SHMT2, NEURL1, PTH1R, PTHLH, ESR1, HOXB4, CHRNB1, MYRIP, OLIG3, VGF, ADCY4, VPS25, COXFA4L2, LMX1B, C2CD4B, PNMA2, B3GNT4, BHLHE22, GBX2, LRRC43, ALDH1A3, MT1A, RCN1, NEUROG2, MATCAP1, EN2, ROR2, DMRTA2, GABBR2, GALNT14, GALR1, TCHH, TBX18, TFAP2A, TBX4, RNF220, ULBP2, EIF2B5, LHX9, CHRND, SHISA2, DDN, NOC2L, HAND1, ICAM5, NR2F1, ONECUT1, EPHA6, INSM1, LTK, SLC10A4, KIRREL2, KANK3, GBX1, COMP, NKX2-8, EBF1, DLL3, CACNB4, CDC37, BARHL1, FGF8, ECE2, BARX1, EGR2, TRIM72, WNT2B, DLX5, SHISA3, TMEM132B, KCNC3, PRDM6, OSTM1, RAB11FIP4, ZACN, RBP7, GATA6, EMX1, GAS2L1, PITX1, APC2, STMN2, SLC17A7, DMRT1, LRAT, PRMT8, EN1, MEIS2, SLC8A2, COL27A1, HES2, FAM120B, PDGFRA, FOXB1, ERG, FOXD1, GSC, SCAPER, CFAP77, SIM2, PSMG4, COL25A1, TOX2, CDCP1, GNAS, CASZ1, TRIM67, SFRP5, KIFC2, PKMYT1, LRP2, TBX15, LTBP4, NKAIN4, GRIN2D, LRP1, ATP1A3, NXPH4, MEIS1, CCNO, RGL3, PRPH, SLC6A20, TMEM102, SNTG2, GPR158, FEZF2, SYT7, LORICRIN, MSX1, KIT, FLI1, AP1S1, C19orf25, WNT16, RAX, BUB3, RTBDN, ZNF511, OPLAH, CFAP61, UCP1, RGMA, RAPGEF4, HAND2, SLC26A5, KIF26A, FOXH1, VSX1, CYP27B1, TCF21, PITPNM3, MNX1, CBX8, FLT3, ARID3A, HOXC11, POU2F2, SHH, TAL1, EFNA2, FOXI3, STAC2, LRRC7, CACNA1E, S1PR5, LGR5, FOXD3, OTP, ALKAL2, SCRT2, OVOL1, LEMD1, HCN2, GRIK5, DRD4, WNT3, MAPT, CHRD, C1QL4, SP8, YIF1A, SP6, DLX3, ZIC5, KCNJ4, DUSP9, NPTX1, KDELR1, RBM20, GMDS, F12, PTGER3, SLC4A11, PPP1R14C, SAMD11, CALCB, IRF4, FOXP2, GRIN3B, HOXC10, FDXR, NR2E1, DMRT2, FOXL2NB, ELOVL2, GMPPA, ZFHX4, CNNM1, SNCB, MMP9, SOX6, PLPP2, VAX1, LHX4, ARID3C, RASGRF1, PRDM13, HOXB6, HOOK2, GATA3, MYH11, FNDC1, FIGLA, DLX1, TFAP2C, RGS20, ADCYAP1, DHH, ASCL1, ABR, CDKN2A, FGF19, NEUROD2, NKX2-1, ANKRD34B, NKX2-5, ADRA1D, FGF11, ARX, ESRP1, NR5A1, HOXC8, KLHL35, DLX4, NPR1, MINAR1, PAH, SYNGR3, VAX2, HOXC5, GDNF, COL2A1, CCNA1, INA, MYO5B, UFSP1, OSR1, HMX2, NRN1, EFNA4-EFNA3, TDRD10, MLXIPL, TLX1, SLC35D3, BLK, COCH, CPEB1, ZNF536, PDE1C, CFAP65, GFRA2, EBF4, MKX, NKX2-2, SLC30A3, SFRP2, DMRT3, BDNF, CPXM1, CDX2, OXTR, HOXA13, TBX20, KCNK12, DLX6, CRYBA2, INS-IGF2, PDX1, DCHS2, OTX2, LBX2, CYS1, SRRM3, NTN1, POU4F1, ATP1B2, HS3ST1, ODAD3, LINGO1, GRM4, PCGF1, GALR2, SHE, MYL3, DOC2A, EBF2, ELAVL3, CAMK2N2, HES4, FGF5, SOX9, FGF9, PRDM12, LHX6, STAC3, HOXB7, TAFA2, PALM3, SOX17, DPYSL2, HOXC9, LGI3, PROX1, RPP25, TMEM151A, SYPL2, PAQR4
Column: srep37393-s5.xlsx-All-Unnamed_1
Caption: Supplementary Table 6

Genes (380): VGF, GAS2L1, VWA5B2, TBX1, GDPD5, SLC6A20, BARX2, CBX2, RBM20, RAMP2, ANAPC2, MYRIP, EBF4, MAFA, HOXD9, HOXB2, ESPN, PTHLH, BEAN1, NR5A2, VENTX, TTLL8, WNT3, C11orf96, HOXB7, PAQR5, WNT1, WNT16, ZNF511, ABCG4, FAM120B, INSRR, ELOVL2, CD70, HOXC9, LRFN5, GATA3, NRXN2, HES4, CDH23, GRIN3B, PRDM13, RORB, NMNAT2, TMEM59L, TP73, DRD4, THPO, CDKN2A, SHISA2, EMILIN2, GMDS, SV2C, CDCP1, TBX18, EBF3, NOTUM, ADRA2A, CLDN5, CNNM1, GABRB2, DLX3, DLL4, ADCYAP1, FOXC1, GALNT16, GALNT14, SSTR2, TMEM163, MEIS2, GPR4, NPR1, FOXL1, ISLR2, CYP7B1, LRRC10B, F12, SALL1, GPR88, FOXF2, RPL22, EFCC1, KCNC3, GSX2, GFRA2, OXTR, TDRD10, PDGFA, CHRD, PCDH1, DDX31, IL17REL, COL15A1, KCNJ12, DRD1, FGF9, PAX3, HLX, MAFB, ACHE, MSX1, ESAM, SOX6, NTRK1, EN1, LRP1, SOX7, COL27A1, GPR153, PCDH17, CLIC6, TAL1, MYO5B, PLCB2, TSPAN8, ERFE, NXPH4, SOX17, GATA5, MCOLN2, BCL11B, EMX2, TWIST1, MUC12, RASL10A, ADCY5, GABRA6, PTGER3, POU2F2, GALR2, CASZ1, CAMK2N2, LINGO3, NKX2-5, COXFA4L2, SLC9A3, PAPLN, HAND2, NR1H2, IGSF9B, FAM162B, HOXC8, LEF1, AVPR1A, HOXD8, RASGRF1, NR2F1, INA, HOXC5, GRM4, ADCY4, TCHH, BMP3, B4GALNT1, POLA1, NPAS1, SLC17A7, NOC2L, RCN1, KIF26A, IRF4, NAE1, HTR1B, ATP1B2, OPLAH, ATP1A3, FOXI3, PLPP2, AP1S1, UNC5A, KLHDC8A, IGF2, HS3ST1, HOXD1, INHBB, PNMA2, EFHD1, EOMES, PITX1, DMRT3, PIANP, ESRP1, PRSS16, CABP1, HOXB5, MAPT, YIF1A, PRDM16, SNCB, INSM1, TCF21, MKX, DHH, NKX2-3, SYT7, TBX3, ARHGEF1, PAX5, MLXIPL, OSR1, CRLF1, RPP25, ARHGEF25, TLX2, WNT10A, ANK1, GATA6, EXOC3L4, CBX4, SNAPC2, HOXC11, MT1A, LHX6, METAP1D, BMP4, SAMD11, ALDH1A2, WNT9B, TROAP, STAC2, RET, NGFR, NOL3, PLXNA4, RPRML, HBM, SOX18, SPATC1, STRIP1, SFRP2, LTBP4, SYT15, GJB2, FOXF1, MMP25, ULBP2, BMP1, TACSTD2, SP6, PSMG4, EGR2, MYL3, OVOL2, ARHGEF7, PDGFRA, PRDM6, DNER, WNT10B, NTNG2, SLC1A2, TPBGL, FOXQ1, CAV3, MEIS1, CNIH3, DOC2B, FOXC2, EPOP, NKD2, PPP1R1B, MTA3, RELN, SIX1, ROR2, FLT1, EBF2, RSPO3, HOXB3, KLHL14, NKX3-2, KANK3, TBX20, RAX, PRPH, KISS1R, NR2F2, HMX2, DLX5, SLITRK5, HSD17B12, KIT, SLC6A4, AMN, CYP27B1, NPM3, CYS1, MEIS3, WNT4, NEFL, SATB2, RGL3, CALCB, HOXD3, CD8A, BEND4, MECOM, INPPL1, C3orf80, HSF4, SHE, RAB11FIP4, NRN1, MT1M, SYNGR3, SV2B, TCEA2, ALDH1A3, CPEB1, BDNF, HOXC6, EBF1, TBX2, BMP6, ZFHX4, KCNK3, WT1, DLL3, ANKRD34B, ARFGEF3, RTN4RL2, SHOX2, SLC4A11, INS-IGF2, PDE4A, EGR4, COMP, PTH1R, TFAP2C, STAC3, RBP7, DLX2, OTX1, ONECUT2, LINGO1, DMTN, S1PR5, VAX2, RAPGEF4, SCN4B, SHISA8, MCTP1, CHRM4, UTS2R, ROBO3, KCNA2, NPPC, SIX2, MMP9, KCNK12, SYPL2, ERG, CACNA1E, GATA2, ALOX12B, TMEM63C, CERKL, BARX1, MSC, KCNH2, SFRP1, EGFLAM, CYP26B1, FLI1, TBX15, GREM1, FLT4, CRACDL, CPNE5, KL, EXOC7, HOXB8, POU4F1, IRX5, C2CD4B, PTGDR, TAC1, RGMA, RGS20, SHISA3, ECE2
Column: srep37393-s5.xlsx-All-Unnamed_3
Caption: Supplementary Table 6

Genes (378): MSC, BMP3, KCNC3, EFCC1, PDGFA, DLL4, TSPAN8, PIANP, WNT10B, RPP25, DNER, GABRA6, ANKRD34B, IGF2, SHOX2, RGMA, ALOX12B, CYS1, RAB11FIP4, VWA5B2, SLC6A20, SP6, GATA6, TCHH, TBX1, GPR88, NMNAT2, GFY, TAL1, MEIS3, NR1H2, KLHL14, FOXI3, IGSF9B, KCNH2, COL15A1, GPR153, MCOLN2, CNIH3, EXOC7, MYRIP, PPP1R1B, MCTP1, BEAN1, C11orf96, HOXD1, POU4F1, COXFA4L2, TP73, SCN4B, RAPGEF4, HOXD8, POLA1, ESRP1, GRIN3B, SOX17, SOX6, ADRA2A, CDKN2A, HBM, ISLR2, SHISA2, SLC1A2, GJB2, MEIS1, HOXC8, EMX2, CRLF1, GATA2, RELN, EFHD1, PRDM16, RTN4RL2, SHISA3, FAM162B, ATP1A3, GATA3, MT1M, TBX20, RASL10A, HOXB2, RGL3, CASZ1, GREM1, ONECUT2, HOXB5, SIX1, KCNK12, MSX1, RBP7, CNNM1, CLDN5, GMDS, SATB2, ESPN, WNT16, ERG, TFAP2C, NKX2-5, CAMK2N2, RSPO3, NOL3, KL, FGF9, MT1A, KANK3, C2CD4B, ELOVL2, HSF4, LHX6, STRIP1, INA, EGR4, THPO, STAC3, ALDH1A2, CD8A, KLHDC8A, ALDH1A3, NOTUM, HOXC9, PTH1R, PAX5, TLX2, MEIS2, LINGO1, LEF1, UTS2R, SFRP1, SLITRK5, GALR2, PLXNA4, DOC2B, FOXF2, SLC9A3, EBF1, WNT3, TDRD10, MYL3, SLC6A4, PTGDR, GFRA2, CPEB1, ZFHX4, STAC2, WNT4, KCNK3, HOXD9, WT1, AMN, IL17REL, DLX2, AVPR1A, INHBB, PNMA2, TACSTD2, DLX5, EGFLAM, SYT7, CD70, EBF2, LINGO3, CPNE5, ARFGEF3, RAX, NKD2, TPBGL, TCEA2, HOXB3, WNT10A, TCF21, MKX, EMILIN2, ANAPC2, ADCYAP1, NGFR, NRXN2, IRX5, NXPH4, TBX2, CBX2, ADCY4, ROR2, VENTX, BDNF, INSM1, EBF3, CABP1, COMP, SAMD11, WNT9B, TMEM59L, SV2C, PSMG4, C3orf80, NR5A2, RASGRF1, SV2B, FLT1, BARX2, RAMP2, LRP1, PAX3, OPLAH, SALL1, CHRD, LTBP4, CRACDL, NR2F2, KIF26A, METAP1D, BEND4, DDX31, ARHGEF1, FOXL1, KCNA2, GPR4, OTX1, KISS1R, DRD4, CLIC6, KCNJ12, GDPD5, ERFE, NKX2-3, EGR2, TMEM163, TTLL8, NPM3, NPPC, SOX18, SYNGR3, MAPT, PDGFRA, NTRK1, DHH, NTNG2, EBF4, OXTR, HLX, ATP1B2, VGF, NOC2L, INSRR, BCL11B, S1PR5, GALNT16, PRPH, FOXC1, MMP25, PRSS16, FOXF1, DRD1, HOXC11, B4GALNT1, DMRT3, KIT, TWIST1, PRDM6, EXOC3L4, HOXD3, SSTR2, SFRP2, SLC17A7, ANK1, SHISA8, OVOL2, FOXC2, SYT15, HAND2, FAM120B, ROBO3, RCN1, CYP27B1, SNCB, CYP26B1, PAQR5, DLL3, FOXQ1, PCDH1, RPL22, PCDH17, LRRC10B, CBX4, TBX15, MECOM, ESAM, INPPL1, CDH23, GATA5, PTHLH, INS-IGF2, LRFN5, TROAP, PAPLN, RBM20, EOMES, SYPL2, TMEM63C, CDCP1, VAX2, HES4, TAC1, CAV3, UNC5A, RPRML, CYP7B1, MYO5B, MAFA, PRDM13, MTA3, YIF1A, GRM4, NAE1, HTR1B, FLI1, HMX2, HOXB7, DMTN, F12, OSR1, HS3ST1, TBX18, HOXB8, GABRB2, GSX2, ABCG4, PLPP2, MAFB, SHE, CHRM4, PTGER3, SIX2, RGS20, NKX3-2, SPATC1, CALCB, NR2F1, HOXC6, HSD17B12, POU2F2, PLCB2, SLC4A11, TBX3, RORB, CACNA1E, PITX1, ARHGEF25, ARHGEF7, BMP4, ADCY5, ULBP2, HOXC5, NPAS1, PDE4A, FLT4, MUC12, WNT1, SNAPC2, MMP9, NRN1, BARX1, CERKL, COL27A1, ACHE, DLX3, MLXIPL, AP1S1, RET, EN1, IRF4, NPR1, GAS2L1, ECE2, GALNT14, BMP1, ZNF511, BMP6
Column: srep37393-s5.xlsx-All-Unnamed_4
Caption: Supplementary Table 6

Genes (93): RORB, ESYT3, ELMOD1, DUOX2, ADRB1, BHLHE22, PITX2, WNT9B, NDRG4, CYS1, UTS2R, ALK, GBX1, ICAM5, TNFRSF11A, ALX1, GPR153, KCNH3, OSR2, MT1A, TRIM72, GABRA4, HOXC8, POU3F3, HLX, C1QL3, BTN1A1, FIGLA, ISM2, FGF9, SLC26A4, SIM1, FOXB2, ICAM4, INSRR, HOXD8, PTGDR, TFAP2C, ALOX15, WNT1, CNNM1, CYP26A1, COL27A1, LRRC7, FOXE1, FOXL2NB, TMEM163, TMEM132B, GRIN2A, WNT2B, NR2F1, ABR, PTHLH, FGF8, PITPNM3, CRHR1, DKK2, CDH22, GPR4, CACNB4, DHH, NTF3, SYT2, CHRM1, CBLN1, TUBB2B, SPON1, SELENOV, HSF4, IRX4, GLB1L3, SLC26A5, GPR88, WIF1, TAC1, DCHS2, GDF7, HS3ST1, CNR1, MCOLN3, CYP7B1, INS-IGF2, HSD17B12, SV2C, FAM120B, RIPK4, BEGAIN, BARX2, IGF2, NEUROG2, C14orf39, CPXM1, CHRNB1
Column: srep37393-s5.xlsx-All-Unnamed_5
Caption: Supplementary Table 6

Paper: PMC5120258 (part 1 of 11)
